Paper: PMC13502809 (part 3 of 3)
Source: Rummagene, which extracts columns of genes from supplementary tables. Genes are given as human symbols even where the study used another organism, and not in the table's order.

Column: medi-105-e50194-s011.xlsx-Supplementary_Table_10-NearestGene
Genes (92): ABCA4, ACAP3, ACOT11, ACTN2, ADGRB2, ADGRL2, AGBL4, AGT, AJAP1, AK5, AKNAD1, ATF3, ATF6, ATP2B4, C1orf167, C1orf94, CACHD1, CACNA1S, CAMSAP2, CAMTA1, CAPZB, CASZ1, CATSPERE, CD244, CD48, CDC7, CDCP2, CELSR2, CFHR5, CGN, CHRM3, CLCA2, CRB1, CSMD2, CYP4A11, DAB1, DDAH1, DNAH14, DNM3, DTL, EDARADD, EIF4G3, EPHA2, ESRRG, FHL3, FOXO6, GALNT2, GLIS1, GPATCH2, GPR157, HEATR1, HEYL, HPCAL4, IGSF21, IL12RB2, INSL5, INTS7, KAZN, KCNAB2, KCND3, KCNN3, KCNQ4, LHX4, LRRC38, LRRIQ3, MECR, MIA3, NBPF3, NEK7, NFIA, NKAIN1, NPL, NTNG1, OLFM3, PAPPA2, PATJ, PAX7, PBX1, PDE4B, PEX14, PGBD5, PLEKHG5, PRAMEF12, PRDM2, PRRC2C, PTGER3, PTGFRN, REN, RGL1, RGS18, RGS8, RNF186

Column: medi-105-e50194-s015.xlsx-Supplementary_Table_14-GENE; medi-105-e50194-s015.xlsx-Supplementary_Table_14-SYMBOL
Genes (138): ADGRB2, AGR3, AKAP6, ALDH2, ALDH4A1, APLP1, ATXN2, BCL2, BPIFA2, BRAP, BTF3L4, C20orf173, CASZ1, CBLC, CDA, CDC50A, CDH13, CDKN2B, CELF6, CELSR2, CKS2, CNTN5, CNTNAP2, COX7A2, CPNE4, CSMD1, CUX2, DLGAP1, DLL1, DTL, ENPP3, ERGIC3, ERP29, FHL3, FIBIN, FIP1L1, GJB2, GPI, GPR149, GSTA5, HDAC1, HECTD4, HEXA, IFITM3, IFT22, INTS7, ITPRIPL2, KCNJ11, KIRREL2, KTI12, LCOR, LDLR, LPA, MACROD2, MLYCD, MSI2, MSL1, MYPN, NAA25, NAV2, NFIB, NFKBID, NFS1, NNT, NPAS3, NPHS1, NTNG1, NWD1, OR52I1, P2RY11, PCDHGA1, PCDHGA10, PCDHGA11, PCDHGA12, PCDHGA2, PCDHGA3, PCDHGA4, PCDHGA5, PCDHGA6, PCDHGA7, PCDHGA8, PCDHGA9, PCDHGB1, PCDHGB2, PCDHGB3, PCDHGB4, PCDHGB6, PCDHGB7, PCNX2, PDE10A, PHACTR1, PLEKHG1, PODXL, POMC, POTEC, PPARGC1A, PPP1R9B, PRAMEF12, PTGFRN, PTPN11, PTPRD, RDH11, RDH12, RGL3, RNF25, RPL6, RRP15, RUSC1, SASH1, SEMA5A, SEMA6A, SH2B3, SLC25A21, SMIM11, SOX12, SSBP3, SYT1, SYT7, TAFA1, TAX1BP3, TFPI, THEM6, TMEM116, TMEM132C, TMEM202, TRAFD1, TSHZ2, TSN, TUBB4A, TXNDC12, UBE2S, ULK2, VAV3, VTI1B, WWOX, ZNF169, ZNF534, ZNF578
